Paper: PMC7358849
Source: Rummagene, which extracts columns of genes from supplementary tables. Genes are given as human symbols even where the study used another organism, and not in the table's order.

Column: ANEC-25-e12694.nxml--Gene
Caption: or Sanger sequencing of DNA extracted from peripheral blood of the family members except II:**2**  Functional protein domain and OMIM diseases related to predisposing genesSDHBKCNQ1FOXL1GATA6TTNCXADRMYOZ2
Genes (7): CXADR, FOXL1, GATA6, KCNQ1, MYOZ2, SDHB, TTN
